Paper: PMC2803789
Source: Rummagene, which extracts columns of genes from supplementary tables. Genes are given as human symbols even where the study used another organism, and not in the table's order.

Column: 1471-2199-10-106.nxml--Gene
Caption: designed TaqMan® real-time PCR assays were optimised using cDNA (for final concentrations see Table **4**)  Optimal final concentration of primers and probe for the newly designed real-time PCR assaysABLACTBB2MGUSBHMBSHPRTRPS7YWHAZ
Genes (6): ACTB, B2M, GUSB, HMBS, RPS7, YWHAZ

Column: 1471-2199-10-106.nxml--Real-time_PCR_assay
Genes (7): ACTB, B2M, GUSB, HMBS, HPRT1, RPS7, YWHAZ
